Paper: PMC8160316
Gene lists read by software from the paper's tables and supplementary files (Rummagene). Names were converted to human gene symbols, whatever the organism studied; row order is not kept.

Column: fimmu-12-675538.nxml--Chemokine_signature
Caption: polarized macrophages (60–64) which themselves are recruited by multiple members of the 12CK-GES ( **Table 1**)  12CK-GES and associated NF-κB signaling pathwaysCCR2, CCR3,CCR5CXCR3CXCR3,CCR1, CCR3, CCR5CCR7CXCR5CCR1, CCR5CCR2CCR8
Genes (12): CCL18, CCL19, CCL2, CCL21, CCL3, CCL4, CCL5, CCL8, CXCL10, CXCL11, CXCL13, CXCL9

Column: fimmu-12-675538.nxml--Cognate_Receptor_s
Genes (6): CCR2, CCR5, CCR7, CCR8, CXCR3, CXCR5
